Gene lists read by software from the paper's tables and supplementary files (Rummagene). Names were converted to human gene symbols, whatever the organism studied; row order is not kept.

Genes (15): BMI1 CDCP1 CTNNB1 EGFR ENO1 FBXW7 HINT2 ITGA6 MYC PHLPP2 SLC7A1 SPHK2 SPRED2 STEAP2 TACSTD2
Column: zcae009.nxml-Table_1-mRNA

Paper: PMC10914372
